Gene lists read by software from the paper's tables and supplementary files (Rummagene). Names were converted to human gene symbols, whatever the organism studied; row order is not kept.

Genes (8): CAPZA2, CORO1B, DDX24, DOCK8, GMPPA, GTF2B, LRCH3, POLDIP3
Column: 41467_2024_48678_MOESM1_ESM.pdf-16-Protein

Genes (7): CD19, CD34, CD5, CXCR4, NT5E, PTPRC, THY1
Column: 41467_2024_48678_MOESM1_ESM.pdf-17-Name

Genes (44): ACTN4, AP3D1, CAD, CAPZA2, COPZ1, CORO1B, CTSS, DCAF7, DDX18, DDX24, DOCK7, DOCK8, FGR, FLNA, FRG1, GABPA, GINS3, GMDS, GMPPA, GSN, GTF2B, IPO7, LIMA1, LRCH3, LYN, MAGT1, MPRIP, MRPS34, MYO18A, NDRG3, NEK7, NUP88, PAF1, POLDIP3, POP1, PPP1R9B, RBM27, RRBP1, SEMA7A, SMC4, SUN2, TXNDC12, USP7, VPS4A
Column: 41467_2024_48678_MOESM1_ESM.pdf-19-Protein

Genes (45): ADAR, ARPC5L, CHLSN, CIRBP, CORO1C, CSNK1A1, CTNNA1, DDX41, DECR1, DHCR7, DHX30, DIAPH1, ECHDC1, EXOSC2, HAX1, IRF8, KTN1, LMO7, LRCH4, LUZP1, MAP4, MEMO1, MVP, MYO1D, MYO5A, NUP85, PUM1, RABGGTB, RACGAP1, RFX5, RIOX2, RPL15, RPL36AL, SACM1L, SCARB1, SLC25A1, SLC29A1, SPATS2L, SPN, SYMPK, TAP2, TIMMDC1, TWF2, VIM, WDR1
Column: 41467_2024_48678_MOESM1_ESM.pdf-20-PPP1R18

Genes (44): ABHD14B, ACTR2, ADA, ANKRD44, ARPC5, ATAD3B, ATL3, CLTC, COX7A2, DBN1, ELAVL1, EPRS1, FBF1, FLII, GNAI2, GNB2, GNPNAT1, HNRNPUL1, KEAP1, LIG3, MTCH2, MYO1C, MYO1G, NDUFAF4, NUP93, PALM2AKAP2, PPP1R12C, RABEP2, RANGAP1, REPIN1, RHOG, RPL13A, RPL31, RRAS2, SCN2A, TDRD3, TLN1, TNIP1, TRIM38, TRIM56, TSLIG3B, TWF1, WDR77, ZCCHC3
Column: 41467_2024_48678_MOESM1_ESM.pdf-21-MX2

Genes (43): ACTC1, ACTG1, ACTR3, ARF6, ARPC1A, ARPC1B, BCKDHA, CCDC97, CDK6, CPSF3, DDX46, DTD1, ETHE1, FLOT1, GCN1, GSTO1, GTPBP4, H1-4, HNRNPA3, HSD17B12, KIFC1, LRRFIP2, LSM14A, MRPS2, MRPS30, NCF4, NDUFA10, NDUFB7, NUP155, OAS1, POLR1E, PPP1CB, PPP1R12A, RPL26, RPS24, RRS1, SEC24C, SLAMF1, TAPBP, TBL2, TFAM, TMOD2, ZC3HAV1
Column: 41467_2024_48678_MOESM1_ESM.pdf-22-ATAD3A

Genes (44): ACTBL2, ARHGEF2, ARPC2, ARPC3, ARPC4, BABAM1, BST2, BTLA, CAPZB, CD48, CRLF3, CSN1S1, CYTH1, EFHD2, ELP3, GRPEL1, GTF2H1, HNRNPH1, MEF2C, MYH9, MYO6, OAS2, PABPN1, PIN1, PPP1CA, PRDX2, QTRT1, RAC2, RBM4, RFTN1, RPL27A, RPL28, RPL29, RPL30, RPL36A, RPS8, SLC7A5, SMAP2, SMU1, SNRPD1, STX12, SUMF2, TMOD1, ZW10
Column: 41467_2024_48678_MOESM1_ESM.pdf-23-MAP7D1

Genes (45): APIP, CAPZA1, CARM1, CBFB, CFL1, CYC1, DDX17, DDX3Y, DIS3, DNAJB11, EMC3, GNL3, KLC1, KRT77, LARP4, LCK, LPCAT1, MRPL39, MS4A1, MYL12A, MYL6, NIBAN3, NIFK, NUP62, PDCD10, PTGES2, PYCARD, RAC1, RBMX, RPL10, RPS23, RPS27, RPS7, SAAL1, SEC61A1, SF3B3, SHPK, SQOR, SSR4, SYNGR2, TBCB, TFB1M, TP53RK, TRAF1, YTHDF3
Column: 41467_2024_48678_MOESM1_ESM.pdf-24-STAU1

Genes (44): ACSL1, AHNAK, ARMCX3, CD38, COPE, CTSC, CTSD, DCP1A, DERA, DHX36, DPM1, DPY30, EMC8, FAM91A1, FASN, FBL, FCHSD2, GSK3B, HSD17B8, IKZF1, MRPS35, MTPN, PAPSS1, PLEKHO2, POLR2E, PPP4R2, PURB, PUS7, RAB10, RAB21, RBM8A, RFC4, RPL18A, RWDD1, SH3BP1, SHOC2, SPATS2, STAU2, TMOD3, TOMM70, TRIM26, TSLIG3A, UBE2M, UPF1
Column: 41467_2024_48678_MOESM1_ESM.pdf-25-GNAI3

Genes (45): ACAT1, ACTL6A, ANKRD13A, B4GALT1, BAG2, CALM1, CHTOP, CNPY2, COPS5, COPS7B, DBNL, GPCPD1, GRSF1, IGF2BP3, IKZF3, ISG20, LGALS9, LSM7, MMAB, MRPL11, MRPL28, NUFIP2, PABPC4, PGAM1, PPP2R2A, PSMB2, PTMA, RBBP7, REPS1, RPL17, RPL22, RPL3, RPL34, RPL7A, RPS11, RPS14, RTCB, RTRAF, SLC25A4, SRP14, TFRC, TPM4, TSG101, UBTF, YME1L1
Column: 41467_2024_48678_MOESM1_ESM.pdf-26-CDK5

Genes (46): ABRAXAS2, ADD3, ARL1, BLMH, CHCHD2, COPS6, DDX21, DDX6, DHX9, EARS2, EIF3A, FXR1, GATAD2A, GEMIN4, GSS, HPRT1, IDE, IFI16, IQGAP1, ISOC2, ITPA, MYL6B, MYO1E, NAT10, NUP50, NUSAP1, OGT, POLD1, POLR2B, PPIL2, PPP1R7, PRKAG1, RALA, RPS3A, SH3BGRL, SLC25A6, SLIRP, SMC2, SNRPA1, SNRPD2, THOC3, UBFD1, UCHL5, UNC45A, ZC3H11A, ZC3H14
Column: 41467_2024_48678_MOESM1_ESM.pdf-27-MOV10

Genes (44): ABCE1, ACLY, AK2, BACC1, BSG, CAPG, CDK1, CLIC1, CORO1A, CSDE1, CYCS, DARS1, DDX5, DHX15, FARSB, GNB1, H1-5, H2AC20, HCLS1, HNRNPA1, HNRNPA2B1, HNRNPU, MCM7, NAP1L1, NUCLEOLIN, OTUB1, PABPC1, PAFAH1B2, PCBP2, PSMD11, PSMD8, RDX, RECQL, RPL19, RPL23, RPL24, RPL7, RPS16, RPS25, RPS6, SSBP1, TPI1, TPM3, VDAC3
Column: 41467_2024_48678_MOESM1_ESM.pdf-28-DNM1L

Genes (46): AAMP, ABCF2, AGPS, ARMC6, BCAP31, CAPRIN1, CCDC6, CDC5L, DDX3X, DNAJC2, EIF3L, ELOA, FAM50A, FXR2, G3BP2, ILKAP, KIF5B, KRT10, KRT2, LSP1, MNDA, NARS1, NUBP2, PDHA1, PSMA1, PSMA6, PSMD5, RAB1A, RAB7A, RAVER1, RBBP4, RBM14, RFC3, RPL14, RPL23A, RPLP1, RUNX3, SNAP23, SNRPA, SNRPB, TES, TOM1, TRIM25, TSFM, USP10, YTHDF2
Column: 41467_2024_48678_MOESM1_ESM.pdf-29-IGF2BP1

Genes (45): ANXA1, ATP13A1, ATP5MF, BAX, CPSF2, CTBP1, CTPS1, DRG1, ECI1, EEF1A1, EEF1G, EIF3E, FMR1, GM2A, H1-3, HADHA, HNRNPD, LGALS1, NDUFB10, NDUFV2, NUDT4, PFKL, PHB1, PLCG2, PRPF19, PSME2, PTBP1, PTGES3, RCC2, RPL27, RPL6, RPS3, RUFY1, SEC23IP, SEPHS1, SLC25A10, SLC3A2, SNX1, SRRM2, STRBP, TAGLN2, TRNT1, VAPB, VDAC2, ZNRD2
Column: 41467_2024_48678_MOESM1_ESM.pdf-30-CYP51A1

Genes (46): AAAS, ABCF1, C8orf33, CD99, COLGALT1, DDX1, DNAJA3, EIF2S1, EIF3M, EMD, FAM120A, FDFT1, GPS1, GPX1, H1-2, HACL2, HNRNPL, HNRNPR, IDH3A, IMMT, KPNB1, LYAR, MRPS22, MSH2, NONO, NSUN5, PARP1, PGD, PPP2CA, PSMB10, PYM1, RASAL3, RPL10A, RPL13, RPS17, RPS2, RPS20, RPS5, SDHA, SLC16A1, SNRPD3, SNW1, STOML2, TARS1, VAPA, XRCC1
Column: 41467_2024_48678_MOESM1_ESM.pdf-31-STX7

Genes (45): ARFGAP2, ARHGEF1, BUB3, C1QBP, COIL, COPA, EHD1, ERLIN2, FAM107B, G3BP1, GET3, GMIP, HGH1, HNRNPA0, HNRNPF, IKBIP, INPP5D, ISG15, KRT14, LARP4B, LAT2, LBR, MAN2B1, MAT2A, MIPEP, MRTO4, NME2, NT5C2, PAWR, PFDN2, PGRMC2, PIH1D1, PLG, PRDX3, RABEP1, RPL8, SFPQ, SH3GL1, SORD, SYK, TBL1XR1, TMED9, TRAFD1, TYMS, UBE2I
Column: 41467_2024_48678_MOESM1_ESM.pdf-32-MMS19

Genes (45): AARS1, AHCY, ATP5F1B, CDK5RAP3, DDX27, DNAAF5, DNAJA2, EEF1D, EIF2S3, ELF1, FAH, FGD2, FKBP4, GLO1, GRK3, GRN, HDHD5, HNRNPC, HSPA1A, HSPBP1, ILF3, KRT4, LDHB, MCM4, MTDH, NOP53, OSGEP, PCBP1, PDS5A, PGM1, PIK3AP1, PPIA, PPP6R1, PRMT1, PSAP, RPLP0, SNRPB2, SRPK1, STAT1, TMPO, TNPO1, TUBB, UBL4A, XPO7, YWHAZ
Column: 41467_2024_48678_MOESM1_ESM.pdf-33-ADSL

Genes (44): ANXA2, ASNS, CCAR2, CDC42, CYB5R3, EIF2AK2, EIF3H, ELMO1, ENO1, ETFA, FARSA, GAPDH, GLS, GRWD1, HSPA14, HSPA9, MDH2, NACA, NPM1, PA2G4, PAICS, PAK2, PCK2, PCNP, PPA2, PPT1, PRDX6, PSMB3, RAB11B, RPL12, RPL4, RPL5, RPS10, RPS13, RPS4X, SYNCRIP, TBCA, TKT, TOP1, TRIM22, TUBB3, TUBB4B, XRCC5, YWHAQ
Column: 41467_2024_48678_MOESM1_ESM.pdf-34-HIST1H2BK

Genes (46): ADH5, AKR1A1, AKR7A2, ANXA5, CAMK4, CASP3, DDX19A, DNAJA1, EIF3D, EPS15L1, ERP29, ETF1, FCRLA, FDPS, GDI2, HMGB1, HMGCS1, HNRNPM, HSD17B10, IRF4, KIF2C, KRT5, MOGS, MSN, MYD88, NCAPH, PARK7, PDIA3, PPP6C, PRMT5, PSMA4, PSMC1, PSMC5, PTPN6, PUS1, RABGGTA, RPL18, SF3A3, SSB, ST13, TCP1, TMX1, TUBB6, UQCRC1, UQCRC2, ZC3H15
Column: 41467_2024_48678_MOESM1_ESM.pdf-35-PSMA5

Genes (44): ACO2, AHSA1, ARHGAP18, ASF1A, BTF3, CBR1, CCT4, CHCHD3, CORO7, COTL1, DLD, DNAJB6, EEF1B2, EVL, FAS, GCSAM, H4C1, HK2, HNRNPK, ILF2, KCMF1, KRT1, LASP1, LDAH, MATR3, MCTS1, NFS1, OCIAD1, PCNA, PFDN5, PPP4C, RAN, RIC8A, RPL11, RPS12, RPS15A, RRM2, SCFD1, SEC31A, TALDO1, TPD52L2, TSR1, VDAC1, XRCC6
Column: 41467_2024_48678_MOESM1_ESM.pdf-36-TBK1

Genes (44): AKR1B1, ALB, CD82, CDKN2AIP, COPS7A, COPS8, COX6B1, CS, DNAJB1, EIF2B2, EIF2B4, EIF4A1, EZR, FDXR, H1-10, HVCN1, KRT16, LETM1, LIMD1, NAP1L4, NUCKS1, NUDCD3, NUP37, PATL1, PEPD, POLRMT, PPIH, PSMA3, PSMG1, RAB5C, RFC2, RPL38, RPL9, RPS18, RPS27A, SEL1L, SELL, SLC25A12, SPTLC1, TSC22D4, UAP1, UBA5, VASP, YY1
Column: 41467_2024_48678_MOESM1_ESM.pdf-37-PKN1

Genes (43): ANP32A, ANP32B, ATP5F1D, CCT5, CCT8, CKAP4, DLST, EEF2, FERMT3, GNA13, GRHPR, HSP90AA1, HSP90AB1, HSPA8, IMPDH2, LAP3, LCP1, LDHA, MARCKS, MTHFD1, MX1, PDCD4, PDLIM1, PDXK, PGK1, PIP4K2A, PLS3, PPP2R1A, PPP3CB, PRDX1, PSME1, PSPC1, RACK1, RRM1, SAE1, SGTA, SH3GLB1, TOMM40, TRIR, TUFM, WARS1, YBX1, YWHAG
Column: 41467_2024_48678_MOESM1_ESM.pdf-38-KRT9

Genes (46): ADRM1, AHSG, ALDOA, ANXA6, AP2A1, ATP5F1A, ATP5PO, CAP1, CCT2, CCT6A, CDC37, DENR, EHD4, EIF3F, GSK3A, HSPA4L, HSPA5, KARS1, KHSRP, KIF2A, LONP1, LRRC47, LRRC59, MCM5, MCMBP, ME2, NAMPT, NSUN2, PDIA6, PEBP1, PFKP, PGM2, PLIN3, PPAT, RAB35, RARS1, RNH1, RPL21, RPN1, SERBP1, SHMT2, SRM, STAT2, SUCLG2, UBA1, USP5
Column: 41467_2024_48678_MOESM1_ESM.pdf-39-ARCN1

Genes (44): ACBD3, ACSL3, AFG3L2, ALDH18A1, APEX1, CNN2, COPG2, CPNE3, DDOST, DPP9, EFTUD2, FH, FKBP1A, GSPT1, HSPD1, ITGB7, LAMP2, LMAN1, MCM2, MRI1, NELFB, NME1, NOSIP, OGDH, OGFR, OSBPL8, PHGDH, PNP, PPIB, PSMA7, PSMD4, RUVBL2, SAR1A, SEC13, SKP1, SRSF1, TIA1, TIMM44, TUBA1B, TUBA4A, UBQLN2, USO1, YARS1, YWHAB
Column: 41467_2024_48678_MOESM1_ESM.pdf-40-ACP1

Genes (44): ACTR1A, AIFM1, AP1M1, ATP1B3, BCAT2, BTK, CANX, CCT3, CLPP, CPT1A, CSK, EIF3B, EIF4E, GANAB, GATM, GGH, GLRX3, GLYR1, GSTP1, HMGB2, HNRNPDL, IFI44L, IRF2BP2, LIG1, MAPRE1, NAA10, NUDC, OXCT1, PCID2, PLRG1, POLR1G, PRPS1, PSMC6, SF3A2, SF3B2, SIT1, SSR1, TAF15, TRABD, TRMT1, UBE2N, UBLCP1, XPOT, ZNF207
Column: 41467_2024_48678_MOESM1_ESM.pdf-41-COX4I1

Genes (44): ABCF3, AGK, AIMP2, ATP5PD, CHMP2A, CLPX, CLTA, COPS4, CUL1, DAP3, DDX54, DNAJC7, DNAJC9, EPS15, EXOSC6, FKBP3, GLOD4, HIBCH, HSD17B4, LRPPRC, LTV1, MIF, MRPL12, NAGK, NCBP1, PARP9, PCMT1, PNKP, POLD3, PRDX5, PSMB4, PSMD13, PSMG2, PTPRCAP, RAB8A, RBM17, RPL32, RPS26, SERPINH1, STAT3, TECR, TUBG1, WAS, XRN2
Column: 41467_2024_48678_MOESM1_ESM.pdf-42-RTN4

Genes (45): AARS2, AK6, BLVRA, BUD23, CAMK2A, CBX3, CCAR1, CMTR1, CNBP, CSTF3, CWF19L1, DHODH, DIMT1, DOK2, ELOB, F11R, FAF1, GMPR2, ICAM3, IDH3G, IGBP1, ITGA4, LSM12, MAPRE2, NAPA, NIBAN1, OPA1, P4HA1, PAPOLA, PCYT1A, PICALM, PLAA, POLD2, PYGB, SASH3, SH3BGRL3, SPCS2, SUPT5H, TBC1D5, TLE3, TOMM34, TRAF3IP3, VCL, WASF2, ZNF428
Column: 41467_2024_48678_MOESM1_ESM.pdf-43-NEDD1

Genes (45): APOL3, ATP5F1C, ATP6V1D, CAPN1, CASP1, CCDC59, COPG1, DIABLO, EIF4A3, EPN1, ERAL1, GALNT7, GOLPH3, HSP90B1, HTATSF1, IDI1, LAMP1, MCM3, MRPL22, MRPL44, MYO1F, NAA50, NAF1, NRDC, P4HB, PPM1A, PYCR2, QDPR, RANBP3, RCN1, RELA, RNASEH2B, RNPS1, RPRD1B, RPS9, RUVBL1, SAMM50, SBDS, SMG9, STRAP, TTLL12, TXLNG, VCP, VPS51, YBX3
Column: 41467_2024_48678_MOESM1_ESM.pdf-44-BDH1

Genes (41): ACAD9, APBB1IP, APOL2, BID, CALR, CNPY3, DCTN2, DDB1, DLAT, EIF3I, EIF4B, EIF4G2, EIF5A, HSPA4, HSPH1, IL16, ISOC1, IST1, KPNA2, MRPL4, MTA2, NANS, NASP, NDUFS1, PFN1, PGAM5, POU2F1, PRPF31, PUF60, RPS19, RPSA, SLC25A3, TAP1, TCEA1, TIGAR, TIMM50, TMPO, TRIM28, TRMT10C, YWHAE, YWHAH
Column: 41467_2024_48678_MOESM1_ESM.pdf-45-MDH1

Genes (42): AP2B1, AP3B1, ARHGAP17, ATIC, CAND1, CCT7, ERP44, ESYT1, ETFB, FNBP1, GLUD1, GMFG, GPI, GRAP2, GTF2F1, GTPBP1, HDAC1, HNRNPAB, IDH3B, ITGB2, MARCKSL1, NCF1, NFKB1, NT5C3A, OLA1, PDIA4, PMPCA, PRKCSH, PRPF6, PSAT1, PSMB1, PSMC4, PSMD1, RAD23B, RFC5, SCRN1, SET, SRC, TIAL1, U2AF2, UBA2, VPS35
Column: 41467_2024_48678_MOESM1_ESM.pdf-46-PSMC3

Genes (44): ACAA2, ACADVL, ANXA4, ANXA7, ARF3, ARHGDIA, ARHGDIB, ATP6V1B2, ATXN2L, CAB39, CD44, CHMP5, CNDP2, DNAJC8, FSCN1, GFUS, GMPS, GOT2, HDGF, HSPE1, KPNA6, LOC102724594, LUC7L2, MAP2K2, MRPL19, MTHFD1L, NDUFS3, PKM, PMPCB, PNO1, PRKACA, RHOA, RPA2, RPIA, RPL35, SFXN1, SRP54, SRP72, STAT5A, STAT6, SUB1, TPD52, TPT1, UHRF1
Column: 41467_2024_48678_MOESM1_ESM.pdf-47-NOP56

Genes (46): ARHGAP1, ATP5MG, CAPNS1, CARS2, CHEK1, CUL3, DCXR, DDX23, GATAD2B, GFPT1, GMFB, GTF2I, IMPA1, KYNU, M6PR, MAP2K1, MBD3, MOB1B, NIT2, NOP2, OXA1L, PAK1, PPM1G, PPP5C, PQBP1, PRDX4, PTPA, RAB8B, RPL36, RTCA, RTF2, SEC22B, SF1, SNAP29, SNRPF, SNX6, SPTLC2, SRSF2, SUGT1, SUMO2, TERF2IP, TFCP2, TGOLN2, UBE2L3, UBE2V1, UBXN7
Column: 41467_2024_48678_MOESM1_ESM.pdf-48-YARS2

Genes (46): ABI3, AP1B1, ARF5, ARID3A, ATXN10, CD5, COPS2, CTSZ, CUL4A, DDX49, EIF5, FCER2, FGA, FUBP1, GTPBP10, HK1, HMGN5, HYOU1, IARS1, IPO8, JPT2, LUC7L3, MAP4K1, MYG1, MZB1, NAE1, NDUFA9, PDCD6IP, PFAS, PRKCB, PRPS2, RAB14, SARNP, SCAMP3, SDHB, SEC23A, SNX3, SRI, SRP68, SUCLG1, SUPT16H, THOC6, TMSB4X, TPP2, UBAP2, ZCCHC8
Column: 41467_2024_48678_MOESM1_ESM.pdf-49-NBN

Genes (46): ALYREF, ATP6V1A, CCDC50, CCDC9, CHMP4A, COPB1, DDX39A, EIF2A, EIF2S2, EIF3C, ESD, FUBP3, GART, HADHB, HDGFL2, IRAG2, KHDRBS1, LMNB1, MARK2, MCM6, MLEC, MTAP, PFKM, PLEK, PRIM2, PRKAR1A, PSMB8, PSMC2, PSMD2, PSMD6, PSMD7, RANBP1, RPA1, RPLP2, RPS28, SERPINB10, SLC1A5, SLC25A11, SSRP1, STIP1, TRAP1, TXNDC5, UFL1, UQCRFS1, XPO1, ZYX
Column: 41467_2024_48678_MOESM1_ESM.pdf-50-SND1

Genes (46): AASDHPPT, AP1G1, AP3M1, CACYBP, CERT1, CPSF7, CTTN, DCPS, DDX47, DPYSL2, DUT, EIF2B1, EIF3G, EWSR1, GOT1, GRB2, ICAM1, IDH2, IFIT1, MTHFD2, NCLN, NPEPPS, NR3C1, NSFL1C, NUDT21, NUDT5, PRPSAP1, PRPSAP2, PSMD12, PSMD3, PSMD9, PTPN1, RPN2, RPS15, SF3A1, SF3B4, SNX2, SRA1, SRRT, STK26, STK4, STMN1, SUCLA2, THUMPD1, UBQLN1, USP15
Column: 41467_2024_48678_MOESM1_ESM.pdf-51-RPL35A

Genes (46): ACAP1, ACAT2, AIMP1, ALDOC, BASP1, CCDC124, CD74, CDK2, CDK9, CLIC4, CMPK1, CNOT11, COPB2, COX5A, CPOX, CYRIB, DKC1, ECH1, ECHS1, EIF4A2, ENTPD1, HELLS, HNRNPH3, IDH1, IFIT3, JPT1, KPNA1, MAPK1, METAP2, PDHB, PEF1, PGLS, POLR1C, PPA1, PPID, PSIP1, PSMB5, SCP2, SRSF3, TARDBP, TUBB2B, TXNRD1, UBAP2L, UBXN1, UMPS, UPF3B
Column: 41467_2024_48678_MOESM1_ESM.pdf-52-PSME3

Genes (44): AURKB, B2M, CARS1, CD58, CPNE1, CSNK2A2, CUL4B, DDX28, DFFA, DHRS7, DYNC1LI1, EIF3J, ELAC2, EML2, FASTKD4, FAU, GBE1, GINS4, HADH, LOC102724023, LRRC40, LRRFIP1, MCCC2, MRPL1, MRPS9, NDE1, PDCD5, PES1, PFDN1, PLEKHF2, PRPF40A, PSMB6, REEP5, RPS4Y1, RRAGC, RSL1D1, SMARCE1, STIM1, THYN1, TXN, UBE2K, UFC1, VPS37B, VTA1
Column: 41467_2024_48678_MOESM1_ESM.pdf-53-RPS21

Genes (45): AHCYL1, ARFGAP1, ARHGEF7, BORCS6, CD47, CD63, COQ9, COXFA4, CPPED1, CUL2, CYB5B, DAD1, DCK, DEK, EDF1, EMC2, EXOSC4, FAM3C, FIS1, GLDC, GTF2F2, HMBS, HNRNPUL2, HP1BP3, LACTB, LARP1, LMNB2, MRPL14, NDUFV1, PDLIM5, PPP1R8, PRPF3, PSMB7, PSPH, RAB2A, RGS10, RIOK2, RPL22L1, SF3B1, SRSF9, TM9SF3, TMEM109, TXNDC17, YJU2, ZMPSTE24
Column: 41467_2024_48678_MOESM1_ESM.pdf-54-RTN3

Genes (44): ACADM, ACOT7, ADK, AIP, ANP32E, APEH, API5, ATP1A1, BZW1, CHMP4B, CLNS1A, CPSF6, CSE1L, CSTF2, DNM2, DPP3, EIF6, FKBP5, FUS, GFM1, HCFC1, IFI30, IL4I1, IPO5, LARP7, LTA4H, MAT2B, NCKAP1L, PDAP1, PNPT1, PPP4R3A, PSMB9, RAD23A, RALY, SH3KBP1, SNX5, SRPRA, STXBP2, TFG, TXLNA, TXNL1, TYMP, UGP2, USP14
Column: 41467_2024_48678_MOESM1_ESM.pdf-55-SEC62

Genes (44): ADSS2, AKT2, AP1G2, BYSL, CD2AP, CRKL, DBI, DCTPP1, DDRGK1, DDX39B, DTYMK, EIF2B3, ENO2, EXOSC9, FIP1L1, G6PD, GGCT, HAT1, IK, IPO4, IPO9, MAP2K3, MARS2, MRPS27, NCAPG, NNT, NOB1, NSDHL, PACSIN2, PGRMC1, PPIF, PRPF4, RAP1B, RPAP3, RPS6KA3, SDCBP, SEC24A, SRP19, SYAP1, TOE1, TOR1AIP1, TSN, URI1, VARS1
Column: 41467_2024_48678_MOESM1_ESM.pdf-56-VBP1

Genes (46): ABI1, AFG2A, AGFG1, AGPAT5, AK3, ARHGAP45, ATP6V1E1, BAG5, CD37, CTH, DUS3L, EIF2D, EYA3, GIT2, HRNR, IFI35, ITPK1, KPNA4, LSR, LSS, LYPLA2, MAX, METTL1, MTREX, NEK9, NHERF1, NOP9, OSBP, PAIP1, PBDC1, PEX19, PGP, PRKD2, RBM3, SARS2, SCAMP1, SCAMP2, SMS, STK10, STOM, STX18, SUPV3L1, TMED2, TMEM70, TNFAIP8, UBA6
Column: 41467_2024_48678_MOESM1_ESM.pdf-57-MRPS23

Genes (46): ADD1, ALDH16A1, ANXA11, ARHGAP4, BCCIP, CALU, CAST, CDC23, CIAPIN1, CLINT1, CPT2, CRYZ, DARS2, DNPEP, ENSA, ERO1A, ETV6, FEN1, FKBP8, HARS1, HM13, IKZF2, LPXN, LTF, MAPKAPK2, MYBBP1A, NDUFS2, NMT1, NOMO3, OXSR1, PPP2R1B, PRKCD, PRKRA, PSMA2, PTCD3, RCSD1, SAMHD1, SEC23B, SRSF7, TBC1D15, THOP1, UBE3A, VPS4B, WBP11, WDHD1, XPO5
Column: 41467_2024_48678_MOESM1_ESM.pdf-58-PLEKHA2

Genes (45): AARSD1, ALDH1B1, ALDH9A1, APPL1, APRT, ATG3, ATP2A2, BCAT1, C11orf98, CHORDC1, COA7, CTSH, DCUN1D1, DYNC1I2, EBNA1BP2, ECSIT, EIF1AX, ERAP1, FARS2, FTO, GSR, HSPB1, IARS2, MTA1, NUCB1, OSTF1, PLPBP, POLDIP2, PSMD14, RABGAP1L, RMDN1, SAMSN1, SEC61B, SKIC8, SNX27, SNX8, SRPRB, SRSF6, SSU72, STT3A, THUMPD3, TIPIN, TNPO3, UCK2, VAV1
Column: 41467_2024_48678_MOESM1_ESM.pdf-59-ATP5PB

Genes (42): CAMK1D, CCDC47, CD70, CNOT10, COPS3, COX5B, DDX20, DHPS, DRAP1, ELOC, EPB41, GCDH, GMPPB, GPATCH4, GPKOW, HACD3, HEBP2, HMOX2, IMPDH1, IRGQ, KRT6A, LAMTOR1, MRPL37, NARS2, NSF, PDCL3, PEA15, QRICH1, RBM12, RBM42, SART3, SEC11C, SEC63, SNUPN, SP100, STK38L, TMX2, UCHL3, WDR82, WIPF1, YAF2, ZPR1
Column: 41467_2024_48678_MOESM1_ESM.pdf-60-ASCC2

Genes (44): APMAP, CCDC25, CDV3, CHAF1B, CLCC1, CLPTM1, COASY, DHRS4, DPH2, DPH5, EEFSEC, HSF1, IFI44, MRPL15, MRPS18B, MRPS25, NAA15, NELFA, NELFE, NMI, NOP58, NT5DC1, NUDCD1, NUDT1, OPTN, PHF6, PITPNA, POR, PPCS, PTPN11, RBM39, RNPEP, SGPL1, SLAIN2, SLC25A13, SLC4A1AP, SOD1, SPC24, SRSF11, TKFC, TMED8, TTC1, UBE2J1, ZRANB2
Column: 41467_2024_48678_MOESM1_ESM.pdf-61-CEP41

Paper: PMC11189495 (part 1 of 2)
